Source: Rummagene, which extracts columns of genes from supplementary tables. Genes are given as human symbols even where the study used another organism, and not in the table's order.

Genes (23): HDGF, MAPK1, SPAG1, ADD1, PALM2AKAP2, KLC2, TNS3, MAP1B, CALR, PLEC, EIF3G, P4HB, EEF1A1, FLNC, PDCD4, ACTB, LDHA, ANXA2, ACTC1, ACTG1, HSPB1, ENSA, BIN1
Column: 41419_2024_6799_MOESM2_ESM.xlsx-Supplementary_Table_S7-Supplementary_Table_S7_Differentially_phosphorylated_proteins

Paper: PMC11162461
